Paper: PMC11751251
Source: Rummagene, which extracts columns of genes from supplementary tables. Genes are given as human symbols even where the study used another organism, and not in the table's order.

Column: MCO2-6-e70064-s001.docx-0-Gene
Genes (12): ACSL4, CCL2, DHODH, FTH1, FTL, GPX4, HAMP, HAVCR1, IL6, NCOA4, SLC40A1, SLC7A11

Column: MCO2-6-e70064-s001.docx-1-Gene
Genes (9): FTH1, FTL, GPX4, HAMP, JAK1, SLC40A1, SLC7A11, STAT1, STAT3
